Paper: PMC3127837
Source: Rummagene, which extracts columns of genes from supplementary tables. Genes are given as human symbols even where the study used another organism, and not in the table's order.

Column: 1743-422X-8-247-S1.XLS-UpRegulated-Symbol
Caption: In order to identify the modifications induced on the cellular gene expression profile by HPV**1**  Additional file 1Up-regulated genes in C-33A cells by HPV16 E2 expression. Z score values represent the change in gene expression related to non-infected cells. Fold Change refers to differences in Z score values compared to expression in non-infected cells. Analysis was performed using genArise software, changes in gene expression with a value ≥ 2.0 were considered as altered genes, the p-value was calculated by Student's t-test  Click here for file
Genes (483): LRAT, GNAI3, HDDC2, EGLN3, CENPC, CWH43, TRIM51, TPM4, MECP2, CTBS, CYP4F3, TIMM23, SLC13A2, TAP2, GPR50, PAH, SCD, PDCD10, TSPAN12, KCND1, NYX, TBC1D2, CKB, NXN, GOSR2, ZNF222, ASS1, ELK4, ASB3, CNTNAP1, UXT, SFTPB, ACTR10, UCHL3, ALG6, LRFN4, PNRC2, SLC6A6, HACL1, CLTB, TAS2R7, UBQLN2, TWSG1, BRWD1, IL6ST, STX3, UTF1, EPM2AIP1, UGGT2, PTPRE, SIGMAR1, CSN3, TMEFF1, GALNT11, CALCR, NRG1, DYNC1I1, THYN1, SLC25A4, CYP4F8, RP2, ASF1A, NFATC1, F8, CCDC90B, CARD8, NFE2L3, TLR3, LCMT2, RAD54B, AOC2, FDFT1, PER1, MGAT4A, PCDHA9, COX16, DHX9, OAS1, STRBP, ATP7A, TOR1AIP2, PHC3, CTLA4, GLRX3, CHRNB1, CXCL6, PPP2R5A, LIMA1, AVIL, CNTN6, GOLGA5, SAP30BP, ALDH3A1, DNPEP, TCERG1, B3GAT3, VCAN, PLAGL1, OTUB2, NEFH, HCN4, MYO9A, DLGAP4, CCR1, UBAP2, GNAL, NAB2, ASB7, CLNS1A, GREM1, PRSS2, PROX1, CDH7, PATZ1, NUP62, SEMA5A, AIPL1, DERL2, POU4F2, CGB7, AK2, RAG1, ANGPT2, PTPRC, HTR3B, CYB5A, MVP, SELE, PI4KB, BMPR1B, IFI27L2, MC5R, IARS1, AGMAT, RXRG, CRKL, RPP25, AATF, RINT1, ATG7, APOC4, DRAM1, ANKRD6, GZMA, MBIP, SMARCB1, ACOX1, TREML2, RBBP7, PAK1IP1, CIDEC, ELF4, BNC2, TRIM24, CSNK2A1, VPS4A, EXOC1, CCNA1, STAT1, TMEM127, ATP2C1, NUP98, MTA2, TGM4, TAF9B, PRKAB2, CSTB, PLCE1, AKR1B10, CDH6, PTPN4, PWP1, SEC14L2, POU3F2, HSD17B7, LGSN, SLC2A2, ASAH2, SCYL1, APEX1, MATN2, PCDHGC3, LMAN1, SLC25A3, GIP, SMPD3, GRSF1, PNMA3, EDNRB, ANKFY1, FGFR2, DUSP11, F2RL3, RPS27L, FKBP14, STYXL1, AGA, CASP3, SNPH, SFXN1, P4HA2, RPL34, PLAC8, LYPD3, IL1R1, RTN3, LPAR6, EXD2, PCSK1, PPP3CB, TRAPPC3, MAPK14, PPP3R1, PVR, RPH3A, SLC7A8, HNF4A, IMPA2, STUB1, RHOT1, BAMBI, PSIP1, USP18, MC2R, ADGRB3, PEX3, TVP23B, RAB20, TRIT1, KLRD1, SULT1B1, PRTN3, FBXO9, COL12A1, LEF1, MRPS18C, MORF4L2, PTTG1, PRLR, COQ4, ABLIM3, SEMA4F, COG5, FARSA, DKK2, ITGA9, HEY2, PSMG1, TRIP13, SLC27A6, FANCF, SEC22B, KRT2, UGT2B10, HNRNPC, ZNF180, PTCD3, PHC1, IKZF3, SRP72, RORA, MEP1B, FGF23, ABI1, NELL1, KDM5D, AFF2, CYP4A11, KRTAP5-9, RIPK2, MSC, MAP2K3, TMEM50B, SCGB2A1, TNIP2, PDPR, GZMB, FABP5, MBD2, GTF3C2, TUBD1, DELE1, ZFY, RPS3A, DCLRE1B, SLC11A2, NR1I2, LSM2, LIMK1, AKR1B1, CYSLTR2, CENPN, TOP2B, CSTF1, ZBTB21, IRAK2, HOXD4, MACROH2A1, BTK, BMAL1, SIGLEC6, NR3C1, GPR15, EGF, KNTC1, TWF1, CMKLR2, SNRPB2, KCNE1, FPR3, NF2, HSPA2, NUDT15, AMD1, CAPN5, FYN, IKZF5, CTIF, TIGAR, ACADSB, NRCAM, UBE2C, FTSJ1, SLC6A16, DNAH9, PORCN, UBTD1, SLC2A3, PJA2, CDKL1, QRSL1, ABCF2, WBP11, OSBPL9, MC4R, NUMB, PTPRG, TNFAIP8, ACTR2, THPO, MBL2, LPCAT2, PHF1, PRDM4, VAV2, STX7, MGST3, RPRD1A, MAPK11, GNRHR, TRIP11, COPS2, IPO8, THAP9, RAB5IF, TOP3A, HRG, LPP, NSG2, ACBD3, HOXA4, BKGD, C14orf132, CXXC4, RBFOX1, GLRB, GTF3C5, SNU13, GTSE1, SOX15, ALPL, CXCL13, RPS21, TK1, GSPT1, CR2, RPA4, PRDX1, PSMD10, ST13, KLRC1, VAPB, VNN2, TCFL5, TNFSF8, CARF, LTBP2, ITGB3BP, HEMGN, SEC31A, POLI, VSX1, ZNF302, GLYAT, ASIP, CTDSPL2, MON1B, TIMM17B, AGER, NIF3L1, VEGFB, MYO1E, HIF1AN, ARMCX2, CDC16, CYP1B1, FGL1, SSR3, IL20, CYP11A1, EEF1E1, PDGFRL, GNA15, RAB3D, EIF4A1, ZFHX4, TFG, ATP2B2, RNF8, CHGB, DYNLRB1, ZFAND6, PCSK1N, PIR, CXCL1, AP1S1, EPRS1, RERGL, PKNOX2, CRYBA1, MTERF3, PITPNC1, LIF, IL36A, KCNJ5, CLMP, ERBIN, CRNKL1, TAS2R10, ZWINT, MYEF2, DMRT3, DAO, UBE2J1, RPL15, HAMP, PAIP1, EIF4EBP2, TARBP1, RNASE6, KIZ, CTH, TNFSF10, BTD, PDLIM5, BAG3, CYP11B1, MYO5A, TGFA, HLA-DQA2, CCDC6, SMPD1, HOXD11, ZIC3, NPHS2, MAGEB2, SLC45A2, EIF4G2, CLASRP, KIF11, HABP2, PDC, MXD4, MMP13, ANP32A, MGST1, SERPINB7, FHIP2B, PEX11A, XPOT, TNFSF13B, NCBP3, PDE6C

Column: 1743-422X-8-247.nxml--Symbol
Caption: order to identify the modifications induced on the cellular gene expression profile by HPV16 E**2**  Highly down-regulated genes in C-33A cells by HPV16 E2 expressionCPB2HSPBAP1RBM26RG9MTD1HIST1H1CHMGCRMPDZLIME1APLP1ANGPT4TAF9GABRA3GFRA1ZNF35TRPC4PRTFDC1KIAA0101PELI1CRISP3TAAR2BTN3A1PRAF2THNSL1GCAPCDHB4YEATS4CYP21A2TMOD3LAMB3FPR1CDKL3DEPDC1DHX40CLK4STMN2AP3M1TDP1TBL1XR1MTO1CLCA1FRAS1CECR1MMRN2NDUFB5NDUFC2TSR1PAX3STAG3L1OGFRL1RAB28
Genes (49): STMN2, CLK4, NDUFB5, MMRN2, PRTFDC1, FPR1, APLP1, TSR1, H1-2, CLCA1, PRAF2, YEATS4, HMGCR, GCA, CPB2, LAMB3, TMOD3, PAX3, ANGPT4, AP3M1, MTO1, DEPDC1, TRPC4, THNSL1, TDP1, RAB28, NDUFC2, GABRA3, TRMT10C, CDKL3, RBM26, CYP21A2, PCDHB4, PCLAF, OGFRL1, PELI1, TAAR2, TAF9, BTN3A1, FRAS1, ADA2, GFRA1, LIME1, CRISP3, HSPBAP1, ZNF35, TBL1XR1, MPDZ, DHX40

Column: 1743-422X-8-247-S2.XLS-DownRegulated-Symbol
Caption: order to identify the modifications induced on the cellular gene expression profile by HPV16 E**2**  Additional file 2Down-regulated genes in C-33A cells by HPV16 E2 expression. Z score values represent the change in gene expression related to non-infected cells. Fold Change refers to differences in Z score values compared to expression in non-infected cells. Analysis was performed using genArise software, changes in gene expression with a value ≤ -2.0 were considered as altered genes, the p-value was calculated by Student's t-test  Click here for file
Genes (886): HOXC13, FAM114A2, LAMA2, RPAP1, PHF14, TTK, RABGGTB, PPP2CB, PDIA6, ANXA7, IL24, MYL3, SNRPE, AP3M2, PLPP2, AKAP3, ELMO1, RLBP1, SAP130, LY96, SCGB1D2, CHRAC1, CDK5RAP1, PTCH2, NAP1L3, RBM26, KRT14, PMEPA1, NOTCH4, PLEKHF2, EGLN1, IRX4, GPR21, NEK4, IL13RA1, SMC4, PDLIM7, DDX3Y, DDI2, IFI44, CNPY2, ENO1, SNW1, SHANK1, CHRM4, MTRF1, ERCC5, CDK14, DEF6, GNB4, CHGA, EIF4A3, GJD2, HERC5, EBAG9, CALU, CDYL, STAR, NID1, MYOT, CCDC47, SENP2, PPARD, MRPL48, PCDHB4, SHCBP1, ABCC8, CLIC2, ZDHHC13, B2M, PPP1R3C, PRLHR, CPA6, ME2, DHX40, PLA2G2F, RAB13, BICC1, BTBD3, TAGLN, ESF1, NDUFC2, EML1, CD9, DLL1, LY6H, RAB38, VDAC3, SMAD1, COL4A1, GSTP1, CHEK2, GID8, KCNK12, ADH5, TRIM26, NME8, CYP21A2, FOLR1, SDHB, MYCN, PER2, SERTAD3, PRTFDC1, RPL26, P4HA1, XAB2, CAPN9, TM7SF3, PRDX5, SNAP29, EIF5A2, CNTLN, PRPF39, ABI2, SAR1B, TBCB, ZFR, ADAM21, NT5C3A, SAT1, CD93, GABRA3, EBNA1BP2, RAB35, TXNDC12, YBX1, TSR1, PCLAF, LGALS8, CRY1, AMY1A, NOS3, ACADS, MMRN2, WIF1, SCGB2A2, DET1, TLK2, FSHB, PDCD2, HACD3, PPP2R5E, STXBP3, PLK2, ERMAP, KLF12, TFAM, ZNF226, PCBD1, RBL1, DZIP3, DEPDC1, RANBP1, ADAM18, CNBP, UBE2I, LRP8, PPM1B, KCNN1, VPS26A, VPS4B, MANBA, HSPBAP1, INPPL1, KCNQ1, PLEKHB2, PFKFB4, RRAGC, CLEC3A, SAFB, RWDD1, RPL32, GKAP1, SCG3, PRRX1, TAPBPL, TMEM9B, MDM4, RAB5C, NCK2, ICA1, SEC14L1, CA5A, PPIL1, ZSCAN5A, NDUFA10, OGFRL1, STAG2, DDAH1, KLK14, PROM1, H1-4, HP1BP3, RIT2, MFAP3, YEATS4, SLC44A2, FAIM, MACROD1, KNL1, CCL25, FH, PRKN, MARCO, ASB6, RASA1, KLF3, CXXC1, SMTN, TRAF3IP3, PCDHGC3, RAB3B, GGA2, RSPH14, SRR, FAHD2A, GAL3ST2, TBL3, MTHFD2, RAB1A, EMCN, ST6GAL1, VENTX, RAB25, TRIM14, DSC1, P2RX4, MNS1, TLR2, C19orf53, ALDH1A1, IPO9, PDE5A, TNK1, STX16, RAP2A, SLC16A10, RPS19, TMEM176A, SLCO2B1, DHX35, GPATCH2L, TMC5, TIMM22, LYVE1, USE1, STARD7, DCDC2, ARPC4, HOOK2, IPPK, LGALS1, MYOD1, BARX1, CAPN11, CORO1C, CST8, NCOA2, ST3GAL1, CTNNAL1, TXNL1, NTRK2, RIOK2, RETREG2, MRPL35, COMMD3, HTR2C, CLK4, GRK6, CDH4, ZFYVE9, DCLRE1C, GNAT1, DCUN1D2, ATP1B3, GSPT2, THSD1, RRAGB, POLR3F, HNRNPK, MBP, PGRMC1, DUOX2, SOCS3, CCT3, AQP3, GAD1, SRD5A1, TACC3, CUL3, CROT, VCX, POLR1H, LIME1, LHX3, SPOCK2, GATB, GNA13, BCAN, CTSB, ARF3, SSH3, ASGR1, GIT2, MBD4, APEX2, IL1RAPL2, ZNG1B, ARL2BP, CACNA1A, IFI16, AKAP7, CALCA, HOXA13, NOX3, SLC1A4, MFHAS1, MAPK13, TMX4, TBL1XR1, NFX1, DHDDS, ALPG, IL5, JUN, TNNC1, CNTFR, CAPZA1, ZNF35, ZMYM4, GGT5, VRK1, SIRT7, ZNF580, CAPN15, HSPA4L, DCT, VWA5A, PKIG, SPEF1, CDC42SE2, TGM2, LGMN, ITGA2, PPP4R3A, MPZL1, NFS1, SNRPG, IKBKG, TMOD2, IL1RN, PMM2, PLCB1, APLP1, NUDT2, DNAAF2, ZC3H7A, ZP2, FYB1, TGM5, TRIM33, LAMTOR3, ADSL, CDC42EP2, ELF5, LTA4H, CPB2, FRK, GFRA1, MYLK, CFAP20, SPG7, ASB9, CASS4, SUCO, CTPS2, F12, PKP1, ERP29, ADAMTS6, NDST3, TWNK, SFRP4, CD27, TP53I3, ABCG1, SLMAP, TP53, HOXB1, COL9A1, POLE3, RBMX2, RHOA, KNG1, RDX, PHTF1, ODR4, HAUS6, TEX2, SERHL2, HLTF, DAPP1, SCG2, PHLDA1, LENEP, MSH2, BBS1, YARS2, GPR87, SMAD4, ISYNA1, TRPV6, GMPR2, LRRFIP2, PDE6B, CDC42SE1, PAGE1, HOXA5, CYTIP, BHMT, KCNJ14, COLQ, RS1, PTP4A1, TRPM5, MXI1, PRPF8, KRR1, KCNQ2, HMBS, MC1R, GPC3, LRRC20, ZMYND8, ANGPT4, GALNT10, ZBTB20, NR2E3, PARM1, CRYBA2, ABHD5, PKN3, ARID4B, GPR65, PLAAT1, PCSK5, TPMT, FPR1, METAP2, CISD1, ABCD4, EGFL6, DUSP14, POLR1A, PSMB4, IAPP, TBCE, CD4, PPP1R2, CSRP1, HOXD12, PEA15, ING1, CCRL2, TLE1, PTPRR, STK4, RPS24, DHDH, NFATC4, FARS2, NDUFB5, CSTF3, SQSTM1, GPS2, PPIB, GLRA2, SP140, DYNC2LI1, SGCD, BNIP1, ACOT2, ACAT1, HSP90AA1, SLC13A1, NPAT, IFI30, DIO1, DMPK, APRT, HSD17B14, GALNT7, CRISP1, TACR1, HIGD1A, COX7A1, ARHGEF4, PSMD8, PROSER1, BCCIP, SIRT3, TEX264, PUM2, PCNP, DBH, BLOC1S6, IER5, NDC80, NFATC3, P4HB, CD40, MAP4K5, ZNF7, NEU1, LY75, LGALS4, EYA1, ETHE1, BDNF, VDAC1, PCM1, GMEB1, RAB3IL1, BTN3A1, PALS1, PTBP2, STAT5B, SEMA3F, RAMP2, DKC1, LAP3, UBN1, RBMS1, SRP54, LCE2B, RND2, IDH3G, PSMD5, BIN2, EIF3M, SLC22A6, GALNT12, PAX3, THNSL1, NDUFA6, RAB28, PUDP, EPS15L1, H1-2, COX5B, RPL39L, ATP1B1, LAMB3, ZFYVE16, FRAS1, PDE7B, CERS2, MCHR1, EIF3D, IL9R, ETS2, PPP2CA, KLF9, SLA, ARHGAP29, GADD45A, RNF38, CHPT1, POLR2F, TNFSF14, SMIM8, SLC35F5, PRKACB, TLL2, CRB1, TCF21, HEPH, KLK13, EMP2, HLA-DQA1, IFNG, TRHR, SLC12A2, B4GALT6, ENY2, LMBR1, EID1, MRPL18, TRABD, GAREM1, WNT10B, PARVB, GK2, GLI1, DDX25, DPM2, BID, CDK5, PTGER2, EXOG, IFI6, ATP6V0B, MTO1, IP6K2, ECHS1, TLE5, HTR1A, MPO, PDPK1, DISC1, NUP107, RFXAP, FAS, SLC35G2, PGM5, RPS6KA4, KMT5B, VPS33B, GCNT2, RING1, PGK1, ADA2, PGM1, GNB3, ZNF134, CDH10, ASAP3, CERCAM, MANF, PLPP3, MPPE1, KCNA2, GLP2R, TDP1, UBE2B, FGF9, ASL, PSEN1, MMP14, WDR41, SP110, CCNJ, RNF103, HMGCR, LSM4, BTBD1, PATJ, DES, CABP5, RNF14, ATP5F1E, ATP1B2, FGF12, STAP1, MRPS31, HSD17B2, SUPT5H, BRD2, UBE4A, AIP, LDB2, CHAF1B, BCS1L, SFTPA2, VEGFA, SKIL, STAM2, RNF40, CLCA1, BTNL3, RAB22A, HNRNPUL1, TNFAIP3, ARHGDIB, HMOX1, BIRC7, STYK1, AP3M1, ATL2, TESMIN, JAG1, CRP, TYRO3, TRMT10C, KRT34, STBD1, C3, DLC1, CLGN, FBXO11, ELL2, NFYB, DZIP1, MYC, SLC12A3, EIF5, FKBP8, IL7, SBNO1, CXADR, ZBTB17, SPAST, WNT7A, PSMD11, MAFF, RREB1, WASHC5, FBXO5, PTGER1, BCAP29, CEPT1, SAG, MFGE8, CLC, CMPK1, LAD1, EXT2, NT5M, TYRP1, MDH2, APOD, APOL6, TJP3, GJB6, ANXA4, TRIM39, MATN3, DDB1, TAAR2, ZC3H15, SIRT1, FMR1, BANF1, CDCA8, ZBTB18, SENP6, SERTAD4, EDN2, RPL8, MAK, TAF9, SUV39H1, AKT1, TNNT2, MARCHF7, GALNT14, PRPF40A, ZNF581, TMOD3, SRF, HDAC1, SLC39A1, CRISP3, IFT27, TRMT11, CCL17, SNRPD1, CLN3, POLR3A, SCML1, NOLC1, KRT24, RPL22, HUS1, ARMC8, SEPTIN7, LPAR2, SLC39A6, HCCS, SYK, WFDC1, CYBRD1, GRTP1, CYP17A1, DGCR6L, LYZ, ABCA10, MOB4, SKI, STX2, ABCA1, VIPR2, PELI1, MNDA, CTAG2, IMPG1, GGNBP2, RBCK1, TKTL1, ZBTB14, ADAMTS8, ADARB1, RHOD, CETN1, PAPOLG, ALDH1L1, NMU, DNAI1, MAPK8, PARP1, OSGEPL1, LYRM4, ACVR1B, HEBP1, TMEM9, TDG, NFE2, PHIP, ACSL3, PITPNB, GTF2A1, PKN2, NPC2, CCR2, SERPINB3, SAMM50, NBR1, BIRC3, MRTO4, CBR3, BTN2A1, CASP9, MGST2, CYP4B1, UEVLD, FASTKD2, PTPN11, NME7, PALM2AKAP2, SAC3D1, WARS2, GRM3, ESM1, XPR1, MPDZ, DDA1, CEACAM7, CYTH2, COG2, PDE6D, EHF, SMU1, EGR2, RO60, CEP15, HPR, PTBP1, TRPC4, ATF2, HIBCH, RAB8A, VRK3, ITGBL1, PTP4A2, B3GALT2, EML2, PRAF2, IGFBP1, JAK1, CRYGC, CDKL3, MIA, MSH3, ATP6V1B1, STX17, MRPS34, NEK11, HBS1L, ENTPD1, DCTN4, PKIA, GCA, GNAI1, PARVG, KDM3B, PPP1R17, STMN2, TBXAS1, CLPX, INPP5A, ITPRID2, RAB32, BRD3, CDC73, ATP5MJ
